Gene lists read by software from the paper's tables and supplementary files (Rummagene). Names were converted to human gene symbols, whatever the organism studied; row order is not kept.

Genes (408): AFF4 AKTIP AMFR ANAPC11 ANKIB1 AREL1 ARIH1 ARIH2 ARK2C BARD1 BFAR BIRC2 BIRC3 BIRC6 BIRC7 BMI1 BRAP BRCA1 CBL CBLB CBLC CBLL1 CBLL2 CCNB1IP1 CDC34 CGRRF1 CHFR CNOT4 COP1 CUL9 DCST1 DTX1 DTX2 DTX3 DTX3L DTX4 DZIP3 E4F1 FANCL G2E3 HACE1 HECTD1 HECTD2 HECTD3 HECTD4 HECW1 HECW2 HERC1 HERC2 HERC3 HERC4 HERC5 HERC6 HLTF HUWE1 IHO1 IRF2BP1 IRF2BP2 IRF2BPL ITCH KCMF1 KMT2C KMT2D LNX1 LNX2 LONRF1 LONRF2 LONRF3 LRSAM1 LTN1 MAEA MAP3K1 MDM2 MDM4 MECOM MEX3A MEX3B MEX3C MEX3D MGRN1 MIB1 MIB2 MID1 MID2 MKRN1 MKRN2 MKRN3 MNAT1 MSL2 MUL1 MYCBP2 MYLIP NEDD4 NEDD4L NEURL1 NEURL1B NEURL3 NFX1 NFXL1 NHLRC1 NOSIP NSMCE1 OBI1 PCGF1 PCGF2 PCGF3 PCGF5 PCGF6 PDZRN3 PDZRN4 PELI1 PELI2 PELI3 PEX10 PEX12 PEX2 PHF7 PHRF1 PJA1 PJA2 PLAG1 PLAGL1 PML PPIL2 PRKN PRPF19 RAD18 RAG1 RAPSN RBBP6 RBCK1 RBX1 RC3H1 RC3H2 RCHY1 RFFL RFPL1 RFPL2 RFPL3 RFPL4A RFPL4AL1 RFPL4B RFWD3 RING1 RLF RLIM RMND5A RMND5B RNF10 RNF103 RNF11 RNF111 RNF112 RNF113A RNF113B RNF114 RNF115 RNF121 RNF122 RNF123 RNF125 RNF126 RNF128 RNF13 RNF130 RNF133 RNF135 RNF138 RNF139 RNF14 RNF141 RNF144A RNF144B RNF145 RNF146 RNF148 RNF149 RNF150 RNF151 RNF152 RNF157 RNF166 RNF167 RNF168 RNF169 RNF17 RNF170 RNF175 RNF180 RNF181 RNF182 RNF183 RNF185 RNF186 RNF187 RNF19A RNF19B RNF2 RNF20 RNF207 RNF208 RNF212 RNF212B RNF213 RNF214 RNF215 RNF216 RNF217 RNF220 RNF222 RNF223 RNF224 RNF225 RNF24 RNF25 RNF26 RNF31 RNF32 RNF34 RNF38 RNF39 RNF4 RNF40 RNF41 RNF43 RNF44 RNF5 RNF6 RNF7 RNF8 RNFT1 RNFT2 RSPRY1 SCAF11 SH3RF1 SH3RF2 SH3RF3 SHPRH SIAH1 SIAH2 SIAH3 SMURF1 SMURF2 STUB1 SYVN1 TMEM129 TOPORS TRAF2 TRAF3 TRAF4 TRAF5 TRAF6 TRAF7 TRAIP TRIM10 TRIM11 TRIM13 TRIM15 TRIM17 TRIM2 TRIM21 TRIM22 TRIM23 TRIM24 TRIM25 TRIM26 TRIM27 TRIM28 TRIM3 TRIM31 TRIM32 TRIM33 TRIM34 TRIM35 TRIM36 TRIM37 TRIM38 TRIM39 TRIM4 TRIM40 TRIM41 TRIM42 TRIM43 TRIM43B TRIM45 TRIM46 TRIM47 TRIM48 TRIM49 TRIM49B TRIM49C TRIM49D1 TRIM5 TRIM50 TRIM51 TRIM52 TRIM54 TRIM55 TRIM56 TRIM58 TRIM59 TRIM6 TRIM60 TRIM61 TRIM62 TRIM63 TRIM64 TRIM64B TRIM64C TRIM65 TRIM67 TRIM68 TRIM69 TRIM7 TRIM71 TRIM72 TRIM73 TRIM74 TRIM75 TRIM77 TRIM8 TRIM9 TRIML1 TRIML2 TRIP12 TTC3 UBA1 UBA2 UBA3 UBA5 UBA6 UBA7 UBE2A UBE2B UBE2C UBE2D1 UBE2D2 UBE2D3 UBE2D4 UBE2E1 UBE2E2 UBE2E3 UBE2F UBE2G1 UBE2G2 UBE2H UBE2I UBE2J1 UBE2J2 UBE2K UBE2L3 UBE2L5 UBE2L6 UBE2M UBE2N UBE2NL UBE2O UBE2Q1 UBE2Q2 UBE2QL1 UBE2R2 UBE2S UBE2T UBE2U UBE2V1 UBE2V2 UBE2W UBE2Z UBE3A UBE3B UBE3C UBE3D UBE4A UBE4B UBOX5 UBR1 UBR2 UBR3 UBR4 UBR5 UBR7 UHRF1 UHRF2 UNK UNKL VPS11 VPS18 VPS41 VPS8 WDR59 WDSUB1 WWP1 WWP2 XIAP ZBTB12 ZFP91 ZFPL1 ZFTRAF1 ZNF280A ZNF341 ZNF511 ZNF521 ZNF598 ZNRF1 ZNRF2 ZNRF3 ZNRF4 ZXDC
Column: mmc1.xlsx-Sheet1-Unnamed_8

Paper: PMC13101703
